Paper: PMC12391922
Gene lists read by software from the paper's tables and supplementary files (Rummagene). Names were converted to human gene symbols, whatever the organism studied; row order is not kept.

Column: fmolb-12-1520101.nxml-TABLE_3-Gene; DataSheet5.xlsx-CytoHubba_Degree_Top_20_Nodes-Gene_Name
Genes (20): ABL1, ACTB, ANK2, ANK3, BTRC, CDK1, CDK6, CREB1, HNF4A, KRAS, MAP2K1, MAPK1, NOTCH1, NRAS, PLCG1, SIRT1, SKP1, SMAD3, SMAD4, VCL

Column: fmolb-12-1520101.nxml-TABLE_4-Genes
Genes (17): ACTB, ANK2, BTRC, CDK1, CDK6, CREB1, HNF4A, KRAS, MAP2K1, MAPK1, NOTCH1, NRAS, PLCG1, SIRT1, SMAD3, SMAD4, VCL

Column: DataSheet2.xlsx-miRNAs_Targeted_Genes-Gene_name
Genes (731): A1CF, ABCC1, ABCE1, ABHD17B, ABHD17C, ABL1, ABL2, ABTB3, ACBD3, ACSL1, ACSL4, ACTB, ACVR2B, ADAM10, ADAM22, ADD2, ADD3, ADO, AFF1, AFF4, AFTPH, AGO1, AGO4, AGPS, AHCYL1, AHCYL2, AKAP1, AKAP13, ALCAM, ALG9, ALS2, AMER1, AMER2, AMIGO1, AMOTL1, ANGPT2, ANK2, ANK3, ANKRD12, ANKRD52, AP1B1, AP1G1, APPBP2, AQP4, ARHGAP1, ARHGAP12, ARHGAP21, ARHGAP26, ARHGAP6, ARHGEF12, ARHGEF38, ARID4B, ARIH1, AS3MT, ASB1, ASH1L, ASIC2, ATG2B, ATG4B, ATP10A, ATP11C, ATP6V1A, ATP8B4, ATXN1, ATXN7, ATXN7L3, AUTS2, AXL, BACH1, BAZ2A, BCAM, BCAT1, BCL2L13, BEND3, BICC1, BMPR1A, BNC2, BRINP1, BRPF3, BRWD3, BTBD3, BTRC, C1orf74, C3orf70, CABP1, CACHD1, CACNA1A, CACNA1D, CACNA1E, CACYBP, CALCR, CAMK1D, CAMK2D, CAMK4, CAMSAP2, CAPN6, CAPRIN1, CASK, CASP2, CBFA2T3, CBFB, CCDC107, CCDC43, CCDC47, CCDC85A, CCM2L, CCNE2, CCNJ, CCNL1, CD47, CDC25A, CDC37L1, CDH11, CDK1, CDK13, CDK17, CDK6, CDYL, CELF2, CELF3, CELSR1, CEP350, CEP85L, CERS6, CFAP263, CHMP7, CHN2, CLCN3, CLIP1, CLMN, CLOCK, CLTC, CNOT6L, CNTFR, CNTN2, CNTNAP1, CNTNAP2, COBLL1, COL12A1, COL1A2, COL25A1, COL3A1, CORO2B, CPD, CPEB3, CPM, CR2, CREB1, CREB5, CREBL2, CREBZF, CRELD1, CRLF3, CRTC1, CRYBG3, CSMD3, CSNK1G3, CTDSP2, CTNNBIP1, CUEDC1, CYTH2, DAAM1, DCAF10, DCAF7, DCAKD, DCDC2, DCP1A, DCX, DDI2, DDR1, DDX17, DDX19B, DDX3X, DDX6, DENND5B, DGKH, DGKZ, DIP2A, DIP2B, DIXDC1, DLG3, DLL1, DLX3, DMRTA1, DMWD, DNAJC16, DNAL1, DORIP1, DPP8, DPYSL4, E2F3, E2F5, EBF1, ECE1, EEA1, EIF5B, ELF1, ELF4, ELL2, ELMOD1, EML5, EPB41L1, EPB41L5, EPHA7, EPM2AIP1, ERCC6, ERG, ERLIN1, ESYT3, ETS1, EXOC8, EYA3, EYA4, FADS6, FAM117A, FAM167A, FAM168A, FAM217B, FAM76A, FAR1, FAT3, FAT4, FER, FGD6, FGF1, FKBP1B, FLNB, FLOT2, FMNL3, FNBP4, FNDC3A, FNDC3B, FNDC5, FOSL2, FOXJ2, FOXJ3, FOXN2, FOXN3, FOXP1, FRK, FRMD4B, FRMD5, FRS2, FUT8, FUT9, FZD4, GABARAPL1, GABRA3, GALC, GAN, GANAB, GAS1, GAS7, GATA6, GCNT2, GGCX, GIGYF2, GIT1, GJA5, GJC3, GLCE, GLP2R, GLTP, GOLPH3L, GON4L, GPBP1, GPM6A, GPR63, GPR85, GRB10, GRID1, GRM7, GTF2A1, GXYLT1, HABP4, HAPLN1, HBP1, HCN3, HDX, HECTD1, HIC2, HIP1, HIPK2, HMCN1, HMGA1, HNF4A, HNRNPH2, HOXA7, HOXC8, HP1BP3, HSPA12A, HTR2C, HYCC2, IFT54, IGF1R, IGF2BP1, IGF2BP3, IGSF1, IL6R, ILDR2, INA, ING5, INO80D, IPO8, ISY1-RAB43, ITGA6, ITGB8, ITM2B, JAKMIP2, KCMF1, KCNA4, KCNB1, KCNC1, KCND2, KCNK10, KCNK3, KCNQ3, KCNQ5, KCTD21, KHDRBS1, KIAA1210, KIAA1217, KIF3B, KLF12, KLF4, KLHL23, KLHL3, KPNA4, KRAS, KRT80, LAMB4, LARP1, LARP4, LEF1, LIMD2, LIN28A, LIN28B, LIN7C, LMAN1, LMO4, LRIG2, LRP1B, LRRC40, LRRC8B, LRRTM3, LZTS3, MAB21L1, MAF, MAGI2, MAP2K1, MAP3K1, MAPK1, MAPK4, MAPT, MARK4, MARS2, MATN2, MBOAT2, MBTD1, MCFD2, MCIDAS, MDM4, MEF2C, MET, METAP1, MGAT3, MGAT4A, MLLT3, MMAB, MMP16, MN1, MOGS, MPP2, MPZL1, MRPS25, MRS2, MSI2, MTA2, MTMR3, MTMR9, MTSS1, MYCN, MYEF2, MYH9, MYO6, MYOCD, MYRF, MYRIP, NAA25, NAIP, NAP1L1, NAPEPLD, NAV1, NAV3, NCOA7, NDST1, NEDD4L, NFATC1, NFATC2, NFE2L1, NFIC, NINL, NNAT, NOS1AP, NOTCH1, NOVA2, NPR3, NR4A2, NR4A3, NRAS, NRIP3, NRN1, NRXN1, NSD1, NSG1, NSUN4, NTNG1, NUAK2, NUFIP1, NUMBL, NXPE3, OPCML, ORC4, OS9, OSGIN2, OTUD4, PACRGL, PAG1, PALD1, PANK2, PAPOLG, PAPSS2, PBX1, PC, PCMT1, PCYOX1, PDE10A, PDE4D, PDE7B, PDGFRA, PDIA6, PDPR, PDZK1, PEAK1, PEG10, PER2, PEX5L, PGM1, PHF20, PHF6, PHTF2, PITPNC1, PLAG1, PLAGL2, PLCE1, PLCG1, PLCL2, PLEKHH2, PLP1, PLXNA2, PODXL, POGZ, POLH, POTEM, POU2F1, PPARGC1A, PPARGC1B, PPFIA1, PPFIBP1, PPM1A, PPP1R10, PPP1R11, PPP1R15B, PPP1R16B, PPP1R9A, PPP2R3A, PPP3CA, PPP4R2, PPP6C, PRICKLE1, PRKCE, PRKD1, PRKD3, PRLR, PROX1, PSMD11, PSME4, PSMF1, PTBP3, PTPN4, PTPRG, PTPRM, PTPRT, PURB, PYGO1, QKI, RAB21, RAB43, RAB9B, RAD23B, RALGPS2, RANBP10, RANBP2, RAP1B, RAP1GDS1, RASGRP1, RASSF2, RASSF3, RASSF5, RAVER2, RBBP5, RBM20, RBM47, RBPMS, RCC2, RCVRN, REEP3, RFX3, RGL2, RGS10, RGS17, RHO, RICTOR, RIMS3, RLIM, RMND5A, RNF11, RNF150, RNF213, RNF38, RORA, RORB, RPRD1A, RPS6KL1, RRAGC, RRAS, RRP15, RSPO1, RSPO4, RTKN, SACS, SAMD12, SAMD8, SATB1, SATB2, SCAMP4, SCN2B, SCN9A, SCRN1, SDK2, SECISBP2L, SENP2, SERPINA1, SERPINF2, SFMBT1, SGPP1, SGSM2, SGTA, SH3PXD2A, SHANK3, SHOC2, SIDT1, SIRT1, SIX4, SKP1, SLC17A8, SLC24A2, SLC24A3, SLC25A15, SLC25A25, SLC25A27, SLC25A31, SLC30A8, SLC35F1, SLC38A2, SLC44A1, SLC4A7, SLC4A8, SLC5A12, SLC7A11, SLC9A6, SLCO3A1, SMAD3, SMAD4, SMAD5, SMARCC1, SMG7, SMIM15, SNX12, SNX15, SNX16, SOBP, SORCS1, SORCS3, SORL1, SOS2, SOX11, SPEN, SPRED1, SPRY3, SRGAP1, SRSF11, ST6GALNAC3, ST8SIA4, STAC, STK24, STK38L, STK4, STON2, STOX2, STRN3, STS, SUCO, SULF1, SURF4, SVOP, SYNCRIP, SYT1, TAGAP, TANC2, TAOK1, TAPBP, TARDBP, TBC1D14, TBC1D15, TBCK, TBL1XR1, TBPL1, TEF, TENM4, TET1, TET2, TFEC, TGIF2, THOC2, THRB, THSD4, TLN2, TM2D2, TMCC3, TMEM109, TMEM121, TMEM123, TMEM143, TMEM164, TMEM167A, TMEM200B, TMOD2, TMX1, TNRC18, TNRC6B, TNS3, TOX3, TPD52, TPM3, TRAF3, TRANK1, TRAPPC8, TRERF1, TRIM2, TRIM67, TRIM9, TRPS1, TSHZ2, TSN, TSPAN12, TST, TTC19, TXLNB, TXNL1, UBA6, UBE2E1, UBE2E3, UBN2, UBP1, UBR3, UBXN2B, UHRF2, UPF2, USP31, USP46, VAPB, VASH1, VAT1, VCL, VPS4A, VWA5B2, WASF1, WDR44, WSB2, WSCD2, XYLT1, YES1, YIPF6, YOD1, YTHDF2, ZBTB44, ZBTB46, ZC4H2, ZDHHC16, ZDHHC17, ZDHHC21, ZFHX4, ZFP1, ZFP2, ZFYVE1, ZKSCAN8, ZMYM4, ZNF148, ZNF268, ZNF275, ZNF281, ZNF282, ZNF304, ZNF329, ZNF439, ZNF507, ZNF544, ZNF547, ZNF570, ZNF579, ZNF583, ZNF584, ZNF618, ZNF627, ZNF644, ZNF652, ZNF687, ZNF704, ZNF710, ZNF776
